Paper: PMC5364845
Gene lists read by software from the paper's tables and supplementary files (Rummagene). Names were converted to human gene symbols, whatever the organism studied; row order is not kept.

Column: or-37-03-1367.nxml--Genes
Caption: FAST Universal Master Mix (Applied Biosystems, Carlsbad, CA, USA) with the primers listed in **Table I**  List of primersCD271CD133ABCB5β-actinSox10Sox2NanoGOct4NGFBDNFNT-3NT-4MART-1gp100TyrTrp-2MITF
Genes (10): ABCB5, BDNF, MITF, MLANA, NGF, NGFR, NTF3, NTF4, PMEL, PROM1
